Paper: PMC5520889
Gene lists read by software from the paper's tables and supplementary files (Rummagene). Names were converted to human gene symbols, whatever the organism studied; row order is not kept.

Column: cddis2017229a.nxml--Responder_kinase
Caption: As depicted in **Table 4**  Upregulated kinases engaged in a number of pathways enriched in upregulated genes in the non-responder tumor tissueMAP3K7IRAK2MAP2K6RIPK2MAPK11RIOK1CDK4MAP3K8
Genes (9): AKT3 BTK JAK3 MAPK3 PDK1 PIK3R2 PRKCA PRKCD SYK

Column: cddis2017229a.nxml--Kinase_in_non-responder
Caption: As depicted in **Table 4**  Upregulated kinases engaged in a number of pathways enriched in upregulated genes in the non-responder tumor tissueMAP3K7IRAK2MAP2K6RIPK2MAPK11RIOK1CDK4MAP3K8
Genes (8): CDK4 IRAK2 MAP2K6 MAP3K7 MAP3K8 MAPK11 RIOK1 RIPK2
